Paper: PMC13581843
Gene lists read by software from the paper's tables and supplementary files (Rummagene). Names were converted to human gene symbols, whatever the organism studied; row order is not kept.

Column: Table1.docx-0-Supplementary_Table_1_Primary_Antibodies_Used_for_Immunohistochemical_Analysis
Genes (6): TNFRSF8 MUC16 PAX8 GPC3 AFP SALL4
